Paper: PMC11443913
Gene lists read by software from the paper's tables and supplementary files (Rummagene). Names were converted to human gene symbols, whatever the organism studied; row order is not kept.

Column: 12885_2024_Article_12957.nxml-Table_2-hub_genes
Genes (16): AR, BIRC5, CCNA2, CCNB1, CDK1, CDKN2A, EGF, ESR1, FOS, IGF2, IL6, MMP1, MMP9, PGR, PPARG, SPP1

Column: 12885_2024_12957_MOESM3_ESM.xlsx-Sheet1-Table_S2_Target_genes_of_HQSJZD
Genes (40): ABCG2, AKR1C1, CA2, CASP1, CASP8, CAT, CDK1, CDKN2A, CHRM2, CXCL11, CXCL8, DIO1, ESR2, FOS, GSTP1, HSD3B2, HSF1, IGF2, KCNMA1, LTA4H, MAPK14, MMP9, MYC, NCOA2, NOS3, NPEPPS, OLR1, OPRD1, OPRM1, PDE3A, PGR, PYGM, RASSF1, RUNX1T1, SELE, SERPINE1, SLPI, SULT1E1, TNF, UGT1A1

Column: 12885_2024_12957_MOESM3_ESM.xlsx-Sheet1-Unnamed_1
Genes (41): ACHE, ADCYAP1, ADH1B, ADRA1B, ADRB1, AHR, AHSA1, CD40LG, CDKN1A, COL1A1, CRP, CXCL2, DPP4, DRD1, E2F1, F3, GOT1, GSK3B, HERC5, HK2, HMOX1, HSD3B1, HTR2A, MAOA, MAPK1, MAPK10, MGAM, MMP3, MTTP, NFE2L2, NOS2, PPARD, PPP3CA, PRKCB, SLC6A2, SREBF1, STAT3, TOP1, TOP2A, TP53, VCAM1

Column: 12885_2024_12957_MOESM3_ESM.xlsx-Sheet1-Unnamed_2
Genes (41): ABAT, ADH1C, ADRA1A, AKR1B1, APOB, BIRC5, CASP3, CDK4, CHRM3, CHRNA7, CTRB1, CXCL10, CYP3A4, DCAF5, E2F2, EGFR, EIF6, ELK1, GABRA1, GJA1, GSR, HSP90AA1, HSPA5, HTR3A, IFNG, IKBKB, IL10, IL2, IL4, IRF1, KCNH2, MAOB, MAPK3, NKX3-1, NQO1, NR1I2, PIK3CG, PSMD3, PSMG1, PTGS1, RAF1

Column: 12885_2024_12957_MOESM3_ESM.xlsx-Sheet1-Unnamed_3
Genes (43): ABCC1, ACP3, ADRA2C, AKT1, AR, CASP9, CCNB1, CDK2, CES1, CHEK2, CHRM1, CHRNA2, CHUK, CYP1A2, CYP1B1, DUOX2, EGF, ERBB2, ERBB3, ESR1, F10, FASN, FOSL2, GRIA2, GSTM1, IL1B, KDR, LYZ, MAP2K4, MAPK8, NCOA1, NFKBIA, PARP1, PLB1, PRKACA, PTEN, RASA1, RELA, SIRT1, SLC2A4, SLC6A3, SOD1, VEGFA

Column: 12885_2024_12957_MOESM3_ESM.xlsx-Sheet1-Unnamed_4
Genes (41): ACACA, ADIPOQ, ADRB2, ALOX5, ATP5F1B, BCL2, CCL2, CCND1, CHEK1, CHRM5, CLDN4, COL3A1, CTSD, CYP1A1, F7, GABRA2, GABRA6, GSTM2, HMGCR, HSPB1, IL1A, LDLR, MAP2, MET, MMP1, NR1I3, NR3C1, NR3C2, PIM1, PLAT, PLAU, PON1, POR, PPARG, PRKCA, RB1, SCN5A, SLC6A4, SOAT1, SPP1, XDH

Column: 12885_2024_12957_MOESM3_ESM.xlsx-Sheet1-Unnamed_5
Genes (41): ADRA1D, ADRA2A, AKR1C3, BACE1, BAD, BAX, BCL2L1, CACNA1S, CAV1, CCNA2, CHRM4, CYP19A1, F2R, GABRA3, GABRA5, HAS2, HIF1A, ICAM1, IGFBP3, IL6, INSR, MMP2, MPO, MT-ND6, NCF1, ODC1, PCOLCE, PKIA, PPARA, PRSS1, PTGER3, PTGS2, PTPN1, RUNX2, RXRA, RXRB, RXRG, SOAT2, STAT1, TGFB1, THBD
